Paper: PMC7464181
Source: Rummagene, which extracts columns of genes from supplementary tables. Genes are given as human symbols even where the study used another organism, and not in the table's order.

Column: cancers-12-02045.nxml--Immune_Checkpoint_Proteins
Caption: HCC. In this study, we measured the concentrations of 16 soluble immune checkpoint proteins (**Table A1**)  The 16 immune checkpoint proteins whose soluble forms were analyzed in this studyBTLACD27CD28CD40CD80CD86CTLA-4GITRGITRLHVEMICOSLAG-3PD-1PD-L1TIM-3TLR-2
Genes (12): BTLA CD27 CD274 CD28 CD40 CD80 CD86 CTLA4 ICOS TNFRSF14 TNFRSF18 TNFSF18
